Source: Rummagene, which extracts columns of genes from supplementary tables. Genes are given as human symbols even where the study used another organism, and not in the table's order.

Genes (12): ACTL6A, ARID1A, ARID1B, ARID2, BRD7, DPF2, PBRM1, SMARCB1, SMARCC1, SMARCC2, SMARCD1, SMARCE1
Column: MRD-84-1238.nxml--Stage
Caption: was performed twice to validate the antibodies used in this study (see Supplementary Figure S**1**)  Intracellular localization of SWI/SNF factors in porcine oocytes/embryosSourceBAF155BAF170BAF180BAF45DBAF60ABAF53ABAF57ARID1AARID1BARID2SNF5BRD7

Paper: PMC5760298
